Paper: PMC6119963
Gene lists read by software from the paper's tables and supplementary files (Rummagene). Names were converted to human gene symbols, whatever the organism studied; row order is not kept.

Column: fmolb-05-00076.nxml--Gene
Caption: The most known hereditary cancer syndromes are listed in Table **1**  Hereditary cancer syndromes: selected examplesBRCA1, BRCA2, PALB2CHEK2, ATM, BARD1, BLM, BRIP1, NBS/NBN, MRE11, RAD50, RAD51C, RAD51D, FANCC, FANCMMLH1, MSH2, MSH6, PMS2, EPCAMPOLE, POLD1APCMUTYHNTHL1SMAD4, BMPR1ASTK11CDH1TP53MEN1RETVHLPTENRB1CDKN2A, CDK4, TERT, POT1
Genes (11): APC, CDH1, MEN1, MUTYH, NTHL1, PTEN, RB1, RET, STK11, TP53, VHL
